Paper: PMC5711127
Source: Rummagene, which extracts columns of genes from supplementary tables. Genes are given as human symbols even where the study used another organism, and not in the table's order.

Column: ACM2-15-046.nxml--Unnamed_0
Caption: Water (Gammex Inc, Middleton, WI) was used both as buildup and backscatter material. Table **1**  A description of the specific field parameters and metrics for each constancy test. SDD refers to the source‐to‐detector (plane) distance. The buildup is in addition to the inherent 3.2 mm buildup in the deviceF1F2, F3, F4F5, F6F7F8F9F10F11F12F13F14
Genes (6): F10 F11 F12 F7 F8 F9
